Paper: PMC7593242
Gene lists read by software from the paper's tables and supplementary files (Rummagene). Names were converted to human gene symbols, whatever the organism studied; row order is not kept.

Column: Table_1.XLSX-SCI_Post_vs_Pre_CVscES_DE_Genes-Gene_symbol
Caption: equally (Partek Genomics Flow). Component loadings for each comparison examined can be found in **Supplementary Table 1**  Lists of differentially expressed genes. Gene symbols of differentially expressed genes (with redundant gene symbols removed as described in “Materials and Methods” section) are provided for each comparison as described in the text. Worksheets “SCI Pre CVscES vs. AB DE genes” lists the genes differentially expressed in the participant with SCI before CV-scES compared to able-bodied persons, “PCA Component loadings” shows the transcript loading components for each of five PCs in the PCA comparing the participant with SCI to the able-bodied persons, “SCI Post vs. Pre CVscES DE genes lists the genes differentially expressed in the participant with SCI after the 97 sessions compared to before the CV-scES  Click here for additional data file
Genes (378): ABHD18 ABHD3 ABHD5 ACAP2 ACOX1 ACSL1 ACSL4 ACTR2 ADGRE5 ADIPOR1 AGTPBP1 AHR AKIRIN1 ALAS2 ANKRD12 ANKRD44 ANP32E AQP9 ARHGAP30 ARHGDIB ARPC5 ASAP1 ATG16L2 ATP11B ATP6V1A ATRX B3GNT5 BACH1 BASP1 BAZ1A BAZ2B BCL2A1 BCL6 BCLAF1 BIRC2 BLVRB BNIP2 BROX BTBD1 BTG1 CAPZA2 CAVIN2 CBFB CCAR1 CCDC126 CCDC88A CCNG2 CCNT2 CCPG1 CCT4 CD164 CD302 CD44 CD46 CD53 CDC50A CEBPD CELF2 CFLAR CGGBP1 CHD9 CHSY1 CLEC2B CLEC4E CLEC7A CLK1 CNBP COMMD6 CPD CPSF2 CREB1 CREB5 CREBBP CREBRF CSF2RB CTBS CTSB CTSS CUL3 DAP3 DAPP1 DCP2 DCUN1D1 DDX17 DDX60L DEK DENND4A DENND4C DNAJB14 DUSP1 DYRK2 EEF1A1 EEF2 EGLN1 EIF1 EIF3L EIF4B EIF4E3 EIF4G2 ELF2 ELOB ELOVL5 EMB EPB41 ERV3-1-ZNF117 ETNK1 EVI2A FAM13B FAM8A1 FAR1 FBXL3 FBXL5 FBXO9 FCGR2A FCGR3B FGD4 FGFR1OP2 FGR FKBP5 FLNA FNDC3B FOXN2 FPR1 FPR2 FTH1 FTL FYB1 GCA GMIP GNA13 GNAQ GNG10 GNG11 GSPT1 GUK1 H2AC18 H2AC19 HBA1 HBA2 HBB HECA HEMGN HIF1A HIPK1 HIPK3 HLA-A HLA-B HLA-DRA HNRNPK HSDL2 HSPA8 HYCC2 IDI1 IDS IFITM1 IKBIP IKZF2 IPMK IRAK3 IRS2 ITGAX ITM2B JAK2 JMJD1C KATNBL1 KCTD12 KIF14 KLHL2 LAPTM5 LBR LIMS1 LITAF LMO2 LNPK LPCAT2 LRRC37A2 LRRFIP1 LY96 LYN LYSMD3 MAN1A1 MAP1LC3B MAP3K2 MAP3K7CL MAPK14 MARCHF7 MARCKS MATR3 MBNL1 MBNL3 MBOAT2 MCL1 MDM2 MEGF9 METTL9 MMD MME MOB1A MOB1B MPZL3 MTPN MVP MXD1 NAB1 NAMPT NCOA2 NEIL3 NEK7 NFAM1 NIN NIPBL NPAT NPM1 NUP214 OGFRL1 OSBPL8 PARP8 PCMTD1 PELI1 PF4 PGRMC1 PHC3 PIAS1 PICALM PIP4P2 PITHD1 PJA2 PLEC PLXNC1 PNRC1 PPBP PPIP5K2 PPM1A PPP1CB PPP3CA PPP3R1 PPP4R2 PPT1 PRKAR1A PRKAR2B PRKDC PROK2 PTEN PTGS2 PTPN12 PTPRA PTPRC PUM2 RAB33B RAB6A RAB8B RAD21 RAP1A RASA2 RASSF3 RBL2 RBM47 RBMS1 RELL1 RESF1 RGS18 RGS2 RHOA RHOT1 RIPOR2 RNF11 RNF149 RNF213 RP2 RPS15A RSBN1L RTN3 RTN4 RUBCNL S100A8 S100A9 S100P SAMD9L SARAF SDCBP SEPTIN7 SERF2 SERINC1 SF3B1 SH3BGRL SKAP2 SLC25A37 SLC38A2 SLC40A1 SLTM SMCHD1 SNAP23 SNX10 SNX13 SNX18 SNX6 SOD2 SON SOS2 SPOPL SRGN SRP9 SRSF10 ST8SIA4 STAG2 STEAP4 STK17B STK26 STK38L STXBP5 STYX SUN2 SWT1 SYNE1 TANK TAX1BP1 TDP2 TET2 TGFBR1 TIA1 TLCD4-RWDD3 TLK1 TLN1 TLR1 TLR2 TLR4 TMBIM6 TMED5 TMEM170B TMEM33 TMPO TNFAIP2 TNFSF13B TP53INP1 TRIP12 TSC22D3 TUBB1 TXNIP UBA52 UBE2B UBE2D1 UBE2D3 UBE2K UBE2W UBL3 UBQLN1 UGP2 USP10 USP15 VAPA VCAN VNN2 WASHC4 WDR26 WIPF1 WSB1 YPEL5 YTHDF3 YWHAZ ZBTB18 ZBTB44 ZC3H11A ZC3HAV1 ZDHHC20 ZEB2 ZFAND5 ZFP36L1 ZFP36L2 ZMYM2 ZNF106 ZNF107 ZNF254 ZNF267 ZNF394 ZNF493 ZNF638 ZNF66 ZNF91
